Paper: PMC5727191
Source: Rummagene, which extracts columns of genes from supplementary tables. Genes are given as human symbols even where the study used another organism, and not in the table's order.

Column: 41467_2017_2182_MOESM10_ESM.xlsx-Supplementary_Data_7-Unnamed_8
Caption: nominal association with expression levels of one protein at least at baseline (Supplementary Data **7**)  Supplementary Data 7
Genes (78): TXNDC12, CRP, LGALS3, AMN, FGF19, PPA1, JAM2, LILRB2, SPTAN1, MRC2, ANXA1, MASP1, LY86, TNC, FN1, PGLYRP1, FGF8, AURKB, ERP29, DBNL, MPO, MB, GZMB, BCL2A1, C1R, PLCG1, CCL3L1, COL18A1, NLGN4X, SERPINA4, CCL24, DCTN2, IL22RA1, DKK3, MMP17, CD70, SELE, PROS1, CST5, CA3, F10, CKAP2, KLK12, IL2, CCN4, CCL18, LRP8, TNFRSF14, IGFBP1, AURKA, FCRL3, SERPINA6, FLT4, TPO, ADCYAP1, KLRK1, CD48, MAPKAPK5, CDC37, SIRT2, PSPN, IL4R, PPIB, FETUB, PAK5, LMNB1, TNFRSF13B, TNFSF14, IL15RA, EPHA2, NCK1, ANGPTL3, ARG1, CTSA, AIF1, NUDCD3, PLG, PSMA2

Column: 41467_2017_2182_MOESM10_ESM.xlsx-Supplementary_Data_7-Unnamed_14; 41467_2017_2182_MOESM11_ESM.xlsx-Supplementary_Data_8-Unnamed_14
Caption: nominal association with expression levels of one protein at least at baseline (Supplementary Data **7**)  Supplementary Data 7
Genes (75): HSD17B12, ATP2A1, ETV5, GNPDA2, ZFP64, CADM1, GRP, FUBP1, NT5C2, FHIT, SEC16B, TLR4, SMG6, FTO, LMX1B, TCF7L2, SCARB2, GPRC5B, CCDC171, TFAP2B, RPTOR, NEGR1, BDNF, AGBL4, POC5, CLIP1, MAP2K5, SLC39A8, OLFM4, RASA2, GRID1, PRKD1, ZC3H4, EPB41L4B, RABEP1, INO80E, EHBP1, HNF4G, QPCTL, ERBB4, MC4R, UBE2E3, NLRC3, GNAT2, IFNGR1, ADCY3, CALCR, CREB1, PGPEP1, RALYL, CADM2, FPGT, LINGO2, TRIM66, DMXL2, ETS2, TMEM18, USP37, NAV1, ILRUN, FIGN, HIF1AN, STXBP6, MTCH2, PTBP2, BCDIN3D, SBK1, GBE1, TOMM40, RARB, CBLN1, MTIF3, PRKN, RMC1, LRP1B

Column: 41467_2017_2182_MOESM4_ESM.xlsx-Supplementary_Data_1-Unnamed_1; 41467_2017_2182_MOESM5_ESM.xlsx-Supplementary_Data_2-Unnamed_1
Caption: At baseline, **1**  Supplementary Data 1
Genes (1048): CADM3, LGALS3BP, IDE, ERP29, DDC, FGF2, FLT4, FLRT1, ADAMTS5, PLA2G5, ERBB3, FABP3, PDXP, CCL2, GREM1, DSG1, GNS, IL18BP, IL2RA, PLAU, PAK3, PLG, HBEGF, TNFRSF12A, NSFL1C, UCHL1, CSF3R, SERPINA4, CST6, TNF, PIGR, MMP16, CSF1, STC1, SHH, CTLA4, FLT3, DCTPP1, ULBP2, GRN, RPS27A, IL17RC, SERPIND1, GRAP2, BDNF, ICOS, TNFRSF25, CD36, FGF4, BMP1, BMP7, MAPKAPK2, CRK, SPTAN1, LEP, TFPI, IL11RA, IDUA, RBP4, MSR1, CD226, CD40LG, IL20, S100A9, TNFRSF1A, NCK1, CSN1S1, CFI, NME2, ICOSLG, MFGE8, ADAMTS13, LBP, CCN2, JAML, LTA, BPI, EPHA5, MET, CCL14, CD4, HPGD, P4HB, SKP1, INS, DLL4, ALB, CCL27, F2, ADIPOQ, CDC42BPB, CXCL16, FGF20, IL24, ABL2, FAP, ENTPD5, LGMN, BTK, CKB, ARPP19, NTN4, ADAM9, EEF1B2, IL22, CASP10, SPINT2, CCL23, SEZ6L2, IL18RAP, IL7R, CST5, PLA2G10, PRL, ENG, GP6, PPID, HSD17B10, CYCS, PRKCB, AURKB, RGMB, TG, MSN, CCDC80, FCN3, RAN, SET, TPT1, ROBO2, ACY1, TSLP, TPO, MIF, TIMP1, PTK6, WFIKKN2, ANXA1, IGF2R, PKM, MB, F3, NACA, CCL21, KDR, KRT18, IL17A, MMP10, PSME1, FGF10, APP, IL15RA, LILRB2, HDGFL2, CCL3L1, HMGCR, CDC37, F9, TIMP2, AGRP, SERPINE1, IL3, NAPA, CD27, TNC, TNFRSF9, FYN, XCL1, LSAMP, AKR7A2, GHR, CMA1, BIRC3, HMOX2, APOB, CCL11, CCNB1, ACVRL1, SRC, CFD, PRSS27, WIF1, IGF1, CHIT1, IGFBP6, AKR1A1, UBE2N, IL12RB2, MATN3, CD48, SERPING1, SPOCK1, MMP8, CTSH, AMHR2, PGK1, EPHA3, POR, KIT, PSPN, TNFRSF18, SBDS, ACP5, TKT, MICB, DYRK3, CXCL5, HGF, FGR, NCAM1, INSR, IL6, CCL15, GCG, SCARF1, CSF1R, CTSB, GDF9, COLEC11, MMP13, FCN2, KLKB1, STX1A, UFM1, PLA2G2A, FAM107A, CST2, PRKCG, TOP1, CA7, LCMT1, GFRA3, CCL16, RETN, FGF16, CDH5, SPINT1, PGF, C1R, SERPINA1, DCN, MDM2, LCN2, CCL20, CHEK1, BCAM, ARID3A, DYNLRB1, PEBP1, PCNA, IGFBP2, EPHA1, MDH1, MED1, CNDP1, RPS6KA3, DDR2, TPSB2, FAM107B, ACVR1B, GOT1, ETHE1, CCL13, CPB2, XPNPEP1, STIP1, FGFR3, JAM2, EPB41, CHST6, IL1RAPL2, MMP2, LEPR, ESD, PTPN6, CASP3, SLITRK5, SERPINF2, PAK6, EFNB3, TNFRSF13C, AK1, CD200, ADSL, IGF1R, TNFRSF6B, MMP14, KLK14, DPT, ASAH2, KLRF1, PDE4D, OLFM4, MAPK13, IL1A, IL10, CXCL1, IL1RAP, CSNK2A1, GPI, MST1R, PDE2A, NRXN3, CPNE1, ARG1, SLAMF6, MFRP, ADAMTS4, AIP, IFNA2, KLK6, DLL1, SLPI, UBE2I, GDF5, TNFSF8, TK1, ANP32B, CD86, TYRO3, KIF23, DIABLO, GZMH, IGFBP3, NTRK1, TNFRSF4, CRLF2, MBD4, CAMK1, GNLY, CDH2, PRSS3, FETUB, NRCAM, DKK1, HTRA2, MIA, IL17F, KREMEN2, CD200R1, CAMK2B, SELP, LGALS8, CXCL13, IL16, GAPDH, FLT3LG, PECAM1, ITIH4, GPT, CHRDL1, GSTA3, ARSB, FGF18, CFP, BIRC5, IL36R, ANG, VCAM1, LTBR, CNTFR, NOTCH1, IL18R1, EREG, TEC, KLK8, IGFBP4, GZMB, PTPN11, POSTN, JAG1, ATP5F1B, PSMA2, LCORL, EDA, ASGR1, ICAM1, RAD51, CHL1, CAST, NRG1, COL8A1, CMPK1, PRKCD, IGFBP1, STK16, ESM1, ROR1, NTF3, DSC3, F5, POMC, C9, NAAA, ALPL, ACP1, PTN, ERAP1, LIN7B, FER, PIK3CG, PRDX1, OSM, PLAUR, FOLH1, TLR2, HAVCR2, HNRNPAB, IMPDH2, C1QBP, IL37, FGG, TYMS, LYN, EPHB2, PCSK9, APCS, FGF19, SEMA3E, OPCML, SIGLEC14, XRCC6, INHBA, KPNA2, EIF5, RPS6KA5, HJV, DBNL, AIF1, MMP12, TNFSF14, CCN4, PRKACA, IL13RA1, UNC5D, IL25, LYVE1, FABP5, CDH3, SCGB2A1, HSD17B1, NRP1, PSMA1, NXPH1, NBL1, CRIPTO, PGAM1, MATK, MAPK8, PLCG1, IL17RB, PROC, PPIB, EGFR, KYNU, PROS1, ANGPT2, METAP1, CST1, CKM, VWF, MMP1, IL20RA, EPHB6, C5, CA10, ADCYAP1, GFRA2, CAMK2A, MICA, PRSS2, IL10RB, EFNA5, TNFRSF8, PDE5A, CSF3, DPP7, LAG3, CST3, IL5RA, CD109, CHEK2, THBS1, PLXNC1, LPO, PIM1, CDKN1B, STK17B, PDIA3, CTSA, PDE3A, RGMA, CTSC, IFNL1, FGF1, RELT, NANOG, NID2, EPHB4, ARSA, IFNG, CTSV, AFM, TNFRSF11B, FGFR4, SH2D1A, FGF8, PTHLH, SHBG, A2M, F10, BMP10, PGD, ELANE, H1-2, SERPINA6, MPO, TGFBI, SIGLEC9, AGR2, CPE, IFNGR1, GZMA, CCL24, DNAJB1, PPY, LGALS4, PTPN2, PDPK1, AZU1, EIF4EBP2, ADAMTS15, ABL1, AMH, APOA1, ICAM5, IL17RD, TNFRSF21, F7, FCGR3B, PRKCI, AHSG, SOD1, KLRK1, MAPK1, EIF4A3, CAMKK1, EHMT2, PRKCA, LMNB1, LCK, CAPG, ULBP3, VEGFA, EFNA4, RBM39, SIGLEC7, KLK3, NAGK, C6, FCN1, OLR1, GPNMB, MAP2K1, IGFBP5, COL18A1, GFAP, VEGFC, PLA2G1B, PTEN, BMPR2, HAPLN1, IL17B, MAPK11, ROBO3, KIR3DS1, IL6R, PAK5, CXCL11, TBP, RTN4R, MSLN, OMD, CA6, MBL2, PTH, LRP8, TNFSF12, CNTN5, NID1, COMMD7, CHST2, CDH12, FGFR2, IL23R, B2M, CCL25, BST1, CLEC4M, ADGRE2, CRTAM, PDGFC, ECM1, IGFBP7, LRRTM1, NTF4, TPSG1, TNFRSF10A, VTA1, LY86, TGFB3, DNAJC19, LYZ, RPSA, HIPK3, CFL1, FGF7, LRIG3, PSMA6, PPA1, IL33R, IL7, MMEL1, TBK1, PF4, CXCL12, ICAM3, GPC2, UBE2L3, KLK7, BCAN, TNFRSF19, COLEC12, KAT6A, NUDCD3, ANXA2, TACSTD2, SIGLEC6, PDK1, TIMP3, RTN4, C2, PRKCZ, CCL4L1, TNFRSF17, PON1, IL1R1, SELE, PTGS2, LTA4H, CCL3, JAK2, FGF6, TPM1, FN1, RASA1, SELL, AGER, CSK, CFB, BGN, BCL2L1, RPS3, SAA1, AGT, BMP6, LY9, HNRNPK, KIRREL3, SSRP1, IL1B, SCARF2, NPPB, PRKCQ, RARRES2, PROK1, SEMA6A, PSMD7, EPS15L1, HDAC8, PDE7A, SHC1, MAP2K2, PPIF, SORCS2, MAPT, NMT1, VIP, BMPR1A, PDE9A, CD163, EIF5A, FCGR1A, CD70, PFDN5, EPOR, GP1BA, CFC1, CCL7, LILRB1, KNG1, MAPK9, BMX, PRSS22, DMP1, ANGPT4, CNTF, SCT, MAPKAPK5, DKKL1, NRXN1, CCL1, BCAR3, NOTCH3, TNFRSF10D, DDX19B, FSTL3, MEPE, LRPAP1, HAMP, IL34, IL11, SFN, FCAR, MRC2, TNFSF15, FGF17, PDCD1LG2, HPX, FCRL3, SERPINA7, SNRPF, JAM3, SLC25A18, CLEC1B, C7, ADGRG5, GPC5, CKAP2, SGTA, IL19, ENPP7, PRSS1, CBX5, PLAT, SERPINA5, TGFB2, PDGFA, MAPK12, AURKA, DHH, SERPINE2, UFC1, TFF3, ARTN, CA4, PYY, APOD, REN, PPIE, PPP3R1, CCL22, CA13, TGFBR3, CTSG, ALCAM, CRISP3, FUT5, CNTN1, CCL5, ZAP70, CST4, CA1, ESR1, RAC1, CD207, SERPINC1, LGALS2, TNFRSF11A, MDK, IFNL2, PES1, TNFSF11, PRDX6, KPNB1, TGFB1, LRRTM3, IL12RB1, TPM2, CAMK1D, GCKR, FGF5, TYK2, MAPK3, CYP3A4, TNFRSF13B, TNFSF18, PRTN3, BIRC7, CDON, UNC5C, SFRP1, ESAM, COL23A1, FST, PPBP, DDR1, RB1, CA2, PRLR, CDH6, TPI1, PA2G4, ENTPD3, CD209, AMN, HSPA1A, JAG2, KIR2DL4, TNFSF9, EPHA10, SEMA3A, CX3CL1, FUT3, ANGPT1, NME1, ING1, FGF9, PI3, KLK11, CFH, SIRT2, CD274, BOC, MST1, HRG, CCL19, HSPA8, CFHR5, OCIAD1, KIR3DL2, AIMP1, CD300C, CADM1, GPRASP2, NOTCH2, KRAS, ADAMTS1, YES1, MAP2K4, NR3C1, GSTP1, SPARC, IL22RA1, EPHA2, CCL18, FCER2, PTPN1, MMP7, GRK2, IBSP, ANGPTL4, PDGFB, DYNLL1, EIF4G2, KLK12, PAPPA, CDH1, CSF2, BMPER, ADAM12, HGFAC, PTK2, PGLYRP1, NTRK3, IL2, WNT7A, NCR3, HP, DSG2, GAS1, SPOCK2, METAP2, IL4R, DKK3, SPON1, FGF12, KLK4, BCL2A1, GDF11, PARK7, SIGLEC1, EDAR, SFTPD, HAT1, NGF, NOG, PAFAH1B2, EPO, DUSP3, BSG, CCL17, ACAN, BRF1, L1CAM, CD55, TF, MMP3, RET, PLK1, HNRNPA2B1, BCL2, CLEC7A, NCR1, IDS, CXCL6, DKK4, ANGPTL3, TNFSF4, CD33, ERBB4, KLK5, AREG, CD22, CDH15, CXCL8, THBS2, NR1D1, C3, STAB2, LTF, CTSD, CALR, CCL8, CAT, PCSK7, CNDP2, CRP, HCK, F11, HSPD1, IL5, LGALS3, SMPDL3A, MAPK14, C1S, ANXA6, NCR2, ICAM2, GDF2, HIBADH, CA9, ENTPD1, CLIC1, ACE2, CD80, H2AZ1, SYNCRIP, NLGN4X, MMP9, PDE11A, SNX4, SST, HMGB1, EDA2R, CCL28, RSPO2, MATN2, MPL, IL17RA, ECE1, IL4, MAPKAPK3, FGFR1, TNFRSF1B, GSN, ERBB2, TGFBR2, CTSS, TGM3, FRZB, PPIA, THBS4, LDHB, DCTN2, APOE, COTL1, TMPRSS15, PRDX5, IL27RA, CASP2, CLEC11A, IL13, IL17D, SPHK1, TEK, HS6ST1, CHST15, CNTN2, CD84, TNFRSF14, CNTN4, FGF23, KLK13, IMPDH1, CTF1, NTRK2, PDGFRB, TXNDC12, TIE1, TNFSF13B, IL3RA, NAMPT, SOD2, IL2RG, CAMK2D, SCARB2, MRC1, ULBP1, DAPK2, PLA2G7, SLAMF7, MMP17, CTSZ, CTSE, IL6ST, GFRA1, IL22RA2, RPS7, PSME3, CLU, GPC3, TNFAIP6, CD5L, LIFR, SERPINA3, CXCL10, CST7, SPHK2, MASP1, CDNF, CA3, SPARCL1, LAYN, GDI2, HINT1, FASLG, PLA2G2E

Column: 41467_2017_2182_MOESM8_ESM.xlsx-Supplementary_Data_5-Unnamed_1
Caption: at baseline, 42 also showed significant association during LCD. In total, 14 (Supplementary Data **5**)  Supplementary Data 5
Genes (14): THBS2, RARRES2, RET, HP, C1S, ADAMTS13, C7, CTSZ, WFIKKN2, CCL25, TNFAIP6, CA6, SELE, IL1RAP

Column: 41467_2017_2182_MOESM11_ESM.xlsx-Supplementary_Data_8-Unnamed_8
Caption: Thirty-one out of **8**  Supplementary Data 8
Genes (77): CASP10, ULBP1, PTHLH, IL6, CXCL5, POMC, KIR3DL2, TNFRSF10D, C1R, PI3, IGF2R, HPX, PGLYRP1, BMPR1A, C3, BMP1, ANG, IL1RAPL2, SFRP1, CXCL10, ADCYAP1, AFM, JAML, CFI, HSPA1A, PRKCD, POR, CST5, CCL7, HINT1, TGM3, LRPAP1, ARSB, PCSK9, IL17RC, PIK3CG, C6, NXPH1, APOE, STX1A, IL18RAP, NME1, XRCC6, DSG1, SERPINE1, SYNCRIP, IL17A, FGF5, FRZB, H2AZ1, TYRO3, AMHR2, LYVE1, BPI, TNFSF4, CCN4, IGFBP1, CSF1, CCL27, CLEC11A, FAP, CKM, FGF19, DCN, FGF10, CCL11, COLEC12, BST1, CA2, IL13RA1, SIRT2, GDF9, TBK1, ANP32B, GDF2, F2, GPC2
